Gene lists read by software from the paper's tables and supplementary files (Rummagene). Names were converted to human gene symbols, whatever the organism studied; row order is not kept.

Genes (7): KRT5 KRT10 KRT73 SOX2 CD34 KRT15 ITGA6
Column: atm-10-14-767.nxml--Antigen
Caption: of various segments were compared with those of the corresponding segments of native HFs (**Table 1**)  Localization of antigen expression in HF organoid and native HFBulb-like structureK5K73AE13K10K15CD34CD49fNestinSOX2ALP

Paper: PMC9372662
